Paper: PMC2782700
Gene lists read by software from the paper's tables and supplementary files (Rummagene). Names were converted to human gene symbols, whatever the organism studied; row order is not kept.

Column: v1.xml-Table_1-Gene
Genes (13): VAPB SOD1 GRN VEGFA HFE MAPT ITPR2 PON1 TARDBP SETX ANG DPP6 DCTN1
